Paper: PMC10010831 (part 2 of 2)
Gene lists read by software from the paper's tables and supplementary files (Rummagene). Names were converted to human gene symbols, whatever the organism studied; row order is not kept.

Column: mmc11.xlsx-Table_S10-Unnamed_5
Caption: not significant for death in the meta-analysis (p > 0.05). There were 50 proteins (**Table S10**)  Table S10. Ventilation specific proteins (N = 50) and death specific proteins (N = 5), related to Figure 3
Genes (55): ENG PIP ASB9 EGFLAM IL27RA FAM171A2 GRID2 PLXNA1 PRRG1 MPZ SCGN PSAPL1 GDF2 CDH5 SNRPD2 PPA2 FMOD SERPINB13 NTM COL20A1 IL4R ZPBP UNC5D PABPC3 ITIH4 FGF9 ESM1 SPINT1 NOTCH1 JUND ISLR2 GSTP1 NPTN VIT EPHA4 MSMP RLN3 OMG SPINK5 NAB1 LILRB3 RPS3 CXCL6 PMEL SAA2 HEPACAM CD33 GLIPR1 CLSTN1 PENK SHH RNF8 PCDH9 C6orf58 CFP

Column: mmc16.xlsx-Table_S15-Unnamed_2
Caption: 616 proteins with either cis plus trans pQTL near COVID-19 loci (instrument SNPs in **Table S15**)  Table S15. Instrument SNPs used for TwoSampleMR analyses of 616 proteins in cis and trans PQTL, related to Figure 5
Genes (606): SOD3 ITIH1 GBP2 PTGS2 IL3RA SF1 DTX3L NRG4 SAA1 MYL3 ASPN ATP1B1 IL22RA2 PCNP IL1R1 KLK8 ADAMDEC1 ASB9 FGF22 FAM171B PRND DNAJC15 IFIT3 GRPEL1 AIF1L FABP6 CANT1 LGALS3BP CDH5 CD4 SEMA3C ST3GAL2 CCL16 EDIL3 IAPP KAZALD1 SORCS1 MATN4 CCK NPNT ST3GAL1 PES1 PRSS22 WFDC3 BCAT2 EPHA7 LILRB3 ASF1A OLFML1 CST5 NPTXR LILRB1 BPIFB1 FGF23 MIA LCT CSF2RA THSD1 PTH1R CHAD G3BP2 PCDH9 DBI CALY CHST14 TEK LILRA4 CKMT1A RPRD1B SRSF6 LEFTY2 TNFSF8 PTPRJ ROBO2 MAT2B COA3 FABP2 LGALS2 ADAMTS3 GXYLT1 NOTCH1 CLSTN1 ADAMTS13 BTNL8 SEC61B CLSTN3 CFP IBSP QPCT IL7R LTA4H GOLM1 TMEM132B OTUB2 GSTO1 HPSE LIFR ISCU SIGLEC5 LYVE1 B4GALT6 THBS3 IGFBPL1 MMP2 CRTAM POFUT3 CTSA PRTN3 ANTXR2 IL25 PLOD3 PLXND1 SERPINI2 SEMA4C HSP90B1 PNPLA2 FGF3 CCDC126 KIRREL2 ROBO1 SCARF2 SBSN SLC5A8 EXOSC1 CST2 PON1 CXCL10 SRGN CD109 LRRTM2 GRAMD1C KAT2B LST1 MDGA1 FAH APOM ESAM NEFL PCDHA4 CD163 P4HA1 TMPO RBM46 PPP1R2 S100A14 PLA2G7 ACP5 TFF1 PCDHGA1 IGSF3 APOC3 ERBB3 EPHA4 GZMA TYMP GPC5 S100A6 ANGPTL1 UTS2B S100A16 PRSS27 SPEF1 PDGFRL PTPRD NELL2 TNFSF10 CHD7 RAD1 MPO CSNK1D FABP3 POSTN CLEC2L CADM2 KIAA2013 BMP7 ACVR2A NODAL CLEC11A QPCTL FCRL3 ASAH1 CLEC4C TXNDC11 DAPP1 IFNAR1 CD209 PAX4 SLITRK5 TCEA2 B3GNT8 RAB11A TMEM9 PLA2G5 GOLGA7 CD200 DSG2 LGMN FATE1 CGREF1 XRCC6 DLG3 CNTNAP2 CCL19 GCG ICAM5 CRYGS GABBR1 GSTP1 ATP1B2 ARL9 SELE AP2A2 GRN ADAM12 CASP2 CD5 FAM177A1 NPPA NCAM1 FTL NAGPA IGF1R UBE2I GLRX2 HAMP NAAA VWA2 PCYOX1 CREG1 IL2RB EXOSC8 LILRB4 KDR HTN3 PCDHB1 IGFBP3 NMU KEL FGFBP1 ZNF334 ALPI ADGRE2 FH NUCB1 KYNU PPA1 AGER CR1 DHX8 TRAT1 GPR135 SPINK6 FUT2 PCDHA7 DLL3 POU2F1 UBQLN2 MICA HPD TMEM132D SMIM13 CD68 NCAM2 MMP16 RHOG RGMB NUDC OMG B4GALT1 AMIGO2 IGF2R DSC2 BTC CLN5 NTM MNX1 KPNA4 IL6ST TP53I3 PTPRS MXRA8 CPQ TMX3 TYRO3 UBXN4 NCAN GBP1 TNXB STAT1 LYPD3 PPP3R1 CDC34 LUM POR CD248 CAPN2 C1QTNF1 EDF1 PDYN C2 NXPH1 A4GALT COL20A1 CAMP NMI EMC1 LONP1 FGG IGDCC3 LGALS9 CTSV NBL1 C6orf58 BMPR2 TIMP2 MATN2 MIMS1 PRG3 KREMEN1 PIP LAMTOR3 NRXN1 CILP COMP CDON DCXR L1CAM MRAP MRAS GFER PRCP VCAN CA6 IL1RN EFHD1 HSD17B14 ERBB2 KIAA1549L ZBTB33 EDDM3B DHFR GPI NPTX1 COLEC12 CCL11 ITSN1 CTSF RNF13 DLL4 KIF22 VASP IFNGR1 BST1 MECP2 OIT3 IL17RB ADAMTSL1 APOA4 CCL22 NEO1 HSPG2 LSAMP SLIT2 ENPP5 P2RX6 ST8SIA6 ZPLD1 CXCL14 CCL20 FLRT2 CDSN EFNB2 MUC16 ANPEP ALDH3A1 ADAMTSL2 ISLR2 CBLN1 PSMD10 GGPS1 ENG EPO S100A4 OAS1 NPW PSMB9 RFXAP KIT APTX GLTPD2 RRBP1 STC1 QSOX2 IGFBP4 TPP1 HHIP CDKN3 CRYBB1 NTRK2 MFAP4 LRIG3 NAGK ANXA11 APOC1 RBBP4 NOTCH3 LEMD1 SLITRK3 SPINK9 GNS FSTL1 CPA4 PNPO VNN2 FARS2 VWC2 PGR LIF CKAP4 FAM3B JAG1 NTS CST1 CYB5R3 CPXM1 PABPC3 DPY30 HPRT1 TAF15 NDST1 CD33 TINAGL1 CLPP IGFALS C10orf105 APLP1 CILP2 FAP CFC1 SGK3 CTSE MPPED2 CD226 SRSF7 NTN4 PLXNC1 RANBP3 PPP1R14A PTPN2 ITIH4 CR2 TNKS NCMAP ERAP1 SORCS3 ECM1 STAB2 AOC1 ST3GAL6 TRABD2A SEMA6B SMURF1 BTN2A1 DAG1 CLEC3B FAM3D FUT3 TLL1 HTRA2 KLKB1 IGDCC4 KLK13 KLK7 NTRK3 TBCA DLX3 LDHB SLIT3 MYSM1 SOCS7 CXCL6 CYCS ILF3 SERPINB13 CCL26 USB1 TCN1 PSD2 SSRP1 TMEM132A FAM20B TMEM87B NID1 IGF1 HSP90AB1 NET1 PENK GFRA2 KLK11 MMP10 DPEP1 RBL2 IL27RA SEMA3E UPP1 UBTD2 HMG20A ESM1 CNTN1 GIP AIF1 TRIL CISD2 MMP19 ACE TERF1 PPA2 UBQLN4 PIP4K2A ZNF329 ALCAM FCGR1A SERPINE1 SCGN INSR TRA2B APP LMAN1 TIE1 NPTN SNRPG SHC4 ELK3 DNASE1L2 HGF NFATC4 PLA2R1 CHL1 BOC SPINT1 ACLY TMPRSS15 CTSB APOD MOG B3GNT2 CYTH2 WFIKKN1 PABPC4 LDHA B4GALT2 FLT4 SEPHS1 AGA B4GALT3 CA11 TNFRSF21 IL33R ITIH3 CD93 CST7 PSME1 DHX58 PLXNA1 NLGN1 MDGA2 CAPNS1 AMY1A USP15 TNFRSF18 SYT2 GRID2 ICAM2 ADAM23 CNTN4 SERPINA5 ANXA8 MAGEA3 BMP6 PCOLCE2 CSF1R LBP LY75 INSL6 GALNT16 OLFM4 FMOD CDH17 MGAT4C USP14 ADPGK TNFRSF6B PRG2 PLK1 DNAJC11 SEMA5A NANP KLK14 MCL1 PIP4K2B GDF3 EMID1 ING4 DLD BMP2

Column: mmc21.xlsx-Table_S20-Unnamed_9
Caption: any of three outcomes, we identified 141 key (hub) proteins through MEGENA (Figure 6, **Table S20**)  Table S20. Hub proteins identified by MEGENA, related to Figure 6
Genes (199): DEFB118 SERPINI2 SPEF1 LRRC74A B4GALT1 LMNB1 TNS2 PCNP IFNA6 NOP16 TGFB2 SPN PALM KLK4 ISLR2 YWHAQ MAPK12 CHST4 ADAMTSL1 ABL1 PIM1 UBE2N BMP10 BRDT IGLON5 VSTM4 IGDCC3 IL36R B4GALNT1 KLK9 WFDC3 KIAA0319L EPS15L1 IL2RB FAM162B ARHGDIA SERPINA4 TIMP2 ADAMTS15 COL20A1 KPNA4 RHOG LIFR LSM1 FSTL1 COPS2 NMU MED1 NRGN TNFRSF21 GDF3 PCDHGA10 CYB5D2 BCCIP IGSF9B MRPL52 ADAM12 ZNF329 TERF1 XCL1 TMEM9 FST POLR3F PRKCZ SCN2B EIF1AX GTF2I RLN3 UBE2T MRC2 IGF1R PRNP DNAJC19 ZPBP LGALS9 ETNK1 FUT2 CLEC2D CD300LB L1CAM FATE1 ANAPC10 VARS1 TMPRSS15 CCNA1 ADAM10 CARD19 MOG CAPNS1 HLA-G NECTIN1 PAEP ENG DNASE1L2 SCAND1 PON1 PTGFRN COA3 RAC3 PLA2G2C NOTCH1 EIF1AY DUT KIR3DS1 BAGE3 KEL GCNT1 FARS2 NTF4 PAK5 HSPA8 SULF2 POFUT3 SEPTIN10 LIF SCARB2 CDC42BPB FGF1 ITSN1 PPP1R14A PSMA2 INSL6 ANTXR2 DNAJC15 PES1 UBE2E1 RFXAP SCO1 AHSG USB1 FGF20 TGFBR3 GLIPR1 B3GALT1 SERF1A ITIH3 PRDX4 CSNK1D RNF8 DHX58 MMP17 GRN LTA FGF12 NRIP3 C10orf105 MMP7 NUDC HMGA2 PLA2G5 GLRX2 RMI1 NOTCH3 ITIH4 EVPL NAP1L1 DHX8 CLEC7A DRAXIN PLK1 IL17B MATK NEO1 XXYLT1 BRD1 TRIL RGS5 SEPTIN3 EMC1 GGPS1 DCN NEGR1 DNAJC11 MRAP HTRA1 SLC25A18 NUDCD3 BDP1 ST8SIA6 KCTD5 MAMDC2 LAMTOR3 MINAR1 FCAR SORCS3 TGFB1 SLITRK5 PPA1 CD4 CLEC3B ERH CTSG SHH PTGS2 TXNRD1 RIPK2 DUSP23 JAG1 CADM1
